Gene lists read by software from the paper's tables and supplementary files (Rummagene). Names were converted to human gene symbols, whatever the organism studied; row order is not kept.

Genes (23): NSFL1C GPLD1 AKIRIN2 H1-1 H4C1 GZF1 H3C6 ASXL1 H3C3 HINT2 RNASEH2A ITGAX VCP ZNF322 MMP24 ORC3 PGBD1 B9D1 H2AC4 H4C8 CAMLG CCL19 CXCL14
Column: pgen.1004809.pdf-2-Ortholog

Genes (7): CXCL14 ZNF322 LPCAT2 ITGAX RNASEH2A CCL19 H1-1
Column: pgen.1004809.pdf-4-Gene

Paper: PMC4238980
